Paper: PMC10665399 (part 2 of 2)
Gene lists read by software from the paper's tables and supplementary files (Rummagene). Names were converted to human gene symbols, whatever the organism studied; row order is not kept.

Column: 41467_2023_43495_MOESM8_ESM.xlsx-VP16-treated_cells-gene_name
Caption: Since RBM4 depletion amended the defect of CDKN1A splicing in VP1**6**  Supplementary Data 6
Genes (1379): AAMP, ABCA13, ABCA2, ABCA7, ABCB10, ABCB8, ABCC2, ABHD10, ABHD14A, ABL2, ACADM, ACADVL, ACIN1, ACLY, ACSL5, ACTB, ACTG1, ACTN1, ACTN4, ACTR5, ADAM10, ADAMTS7, ADAP1, ADAR, ADGRG1, ADRM1, AEN, AGAP1, AGAP3, AGBL5, AGO2, AGRN, AHDC1, AHNAK, AHNAK2, AIMP2, AK1, AKAP12, AKAP6, AKIRIN1, AKR7A2, ALG8, ALG9, ALS2CL, ALYREF, ANKHD1, ANKRD10, ANKRD11, ANKRD28, ANKRD30BL, ANKS1B, ANKS6, ANO9, ANP32A, ANXA1, ANXA2, AP1B1, AP1G1, AP1G2, AP1S1, AP2B1, AP3D1, AP5B1, APBB2, APLP2, APMAP, APOBEC3C, APTX, ARAP1, AREG, ARF1, ARFGAP1, ARFGEF1, ARFRP1, ARHGAP21, ARHGAP24, ARHGAP31, ARHGDIA, ARHGEF19, ARHGEF4, ARID1A, ARID2, ARIH1, ARMCX5-GPRASP2, ARMH1, ARNT, ARPC4, ARRDC1, ARVCF, ASAP1, ASB3, ASNS, ASPSCR1, ASXL3, ATAD2, ATAD3B, ATG12, ATG16L1, ATG16L2, ATG4B, ATN1, ATP13A3, ATP1A1, ATP1B1, ATP2A2, ATP2B4, ATP5F1A, ATP5F1B, ATP5F1D, ATP5IF1, ATP6V0E1, ATXN2L, B4GALNT4, B4GALT5, BAIAP2, BAIAP2L1, BAIAP3, BCAN, BCL2L1, BCL2L12, BCL9L, BICDL2, BLMH, BLTP2, BMPR1A, BOP1, BSG, BTAF1, BTBD19, BTF3, BTF3L4, BTG2, BTRC, BUD23, BZW1, C12orf57, C19orf18, C1orf54, C21orf58, CA8, CACNA1H, CADPS2, CALM3, CALR, CAND2, CANX, CAPG, CAPN1, CAPN15, CAPN2, CAPNS1, CARD11, CASP2, CBX3, CBX5, CCAR1, CCAR2, CCDC102B, CCDC14, CCDC171, CCDC200, CCDC32, CCDC85C, CCDC91, CCNB1IP1, CCND1, CCND3, CCNF, CCNL1, CCNL2, CCT3, CCT5, CCT6A, CCT7, CD151, CD37, CD44, CD46, CD81, CD9, CDC42, CDC42BPA, CDC42BPB, CDC42BPG, CDC6, CDH1, CDK10, CDK6, CDKN1A, CDT1, CELSR2, CENATAC, CENPV, CENPX, CEP170B, CEP295, CEP63, CEP95, CFL1, CGB7, CHAF1A, CHD3, CHD8, CHEK2, CHMP1A, CHST15, CHSY3, CHTF18, CIAO2A, CIDEB, CIMIP2A, CIRBP, CKAP5, CKB, CLASP1, CLASRP, CLIC1, CLMB, CLNS1A, CLSTN1, CLTC, CMBL, CMIP, CNN2, CNOT1, COL18A1, COL22A1, COLEC12, COLGALT1, COP1, COPE, COPS7B, COTL1, COX4I1, COX6C, COX7C, COXFA4, CPM, CPNE7, CPOX, CPSF6, CPT1A, CRACD, CREBBP, CREBZF, CRIP1, CRK, CRYBG1, CSKMT, CSNK1A1, CSNK1D, CSNK1E, CSNK2B, CTBP2, CTNNB1, CTR9, CTSZ, CTTN, CUEDC1, CUX1, CWF19L1, CXXC4, CYB561, CYB5R3, CYBA, CYCS, CYFIP2, CYTH1, CYTH2, D2HGDH, DAZAP1, DBN1, DCBLD2, DCUN1D2, DDB2, DDIT4, DDX17, DDX39A, DDX39B, DDX46, DDX5, DDX56, DDX60L, DEF8, DENND2B, DENND4A, DGAT1, DGLUCY, DHCR24, DHFR, DHTKD1, DHX9, DIP2C, DIPK1A, DISP2, DKC1, DKK1, DLG2, DMPK, DNAJB1, DNAJC1, DNAJC5, DNM2, DOC2A, DOCK1, DOK6, DPP9, DPY19L1, DRAP1, DRC8, DRC9, DTYMK, DUS1L, DVL1, DYNC1H1, DYNLL2, DYNLT4, ECT2, EDA, EEF1A1, EEF1A2, EEF1B2, EEF1G, EEF2, EFCAB8, EGF, EGR3, EHBP1, EHBP1L1, EIF1AX, EIF2S3, EIF3A, EIF4A2, EIF4B, EIF4EBP2, EIF4ENIF1, EIF4G1, EIF4G2, EIF4H, EIF5, EIF5A, ELOVL5, EMC10, EME2, ENGASE, ENO1, ENOSF1, ENPP1, EP400, EPB41L4A, EPHA2, EPHB1, EPM2AIP1, EPPK1, EPS8L2, ERC2, ERCC2, ERH, ERRFI1, ESPN, ETNK1, ETV4, EWSR1, EXO1, EXOC3, EXOC7, EXOSC10, EXOSC2, EZH2, EZR, FABP5, FADS2, FAM13A, FAM228B, FAM234B, FANCA, FARP1, FASN, FASTKD1, FASTKD4, FAT1, FAU, FBRSL1, FBXL17, FBXO42, FBXO44, FCGR2A, FDPS, FDXR, FER, FEZ1, FEZF2, FGFR1, FGFR3, FGFR4, FIG4, FIP1L1, FKBP10, FKBP2, FKBP5, FKRP, FLNA, FLNB, FLVCR2, FLYWCH1, FNBP4, FOSL2, FOXF2, FOXH1, FOXJ3, FOXK1, FOXK2, FRA10AC1, FRMD5, FSCN1, FSD2, FTL, FUBP3, FURIN, FUS, FXYD5, FZD3, FZD6, G3BP1, G6PC3, GALE, GALK1, GALNT5, GANAB, GAPDH, GAS6, GATD1, GBX2, GCC1, GCN1, GCNT1, GDF15, GGA3, GIGYF1, GIT1, GJC1, GLG1, GLS, GNAI1, GNAS, GNB2, GNL3, GNPTAB, GOLGA1, GPAA1, GPC1, GPC2, GPER1, GPI, GPR146, GPRC5A, GPS2, GRAMD1A, GRAMD4, GRB2, GREB1, GRIPAP1, GRK2, GRM5, GSE1, GSG1, GSG1L, GSTO2, GSTP1, GTF2A1, GTF2F1, GTF2IRD1, GTF3C5, GTPBP3, GUSB, H1-0, H1-10, H1-4, H2AZ1, H2BC12, H2BC15, H3-3A, H4C3, HACL2, HAPLN1, HARS1, HAS3, HAUS6, HBG2, HCLS1, HCN1, HCN2, HDAC1, HDLBP, HECTD4, HELLS, HERPUD2, HES6, HES7, HFM1, HGS, HHAT, HINT3, HIVEP1, HJV, HMGA1, HMGA2, HMGB1, HMGB2, HMGB3, HNRNPA2B1, HNRNPC, HNRNPD, HNRNPH1, HNRNPK, HNRNPUL1, HOOK2, HOXB3, HS3ST1, HS3ST4, HS6ST2, HSF1, HSP90AA1, HSP90AB1, HSP90B1, HSPA8, HSPA9, HSPD1, HTATSF1, HUWE1, HYOU1, IARS1, ICAM5, IER5, IFT140, IGF2BP3, IGSF9B, IL18BP, ILF3, INF2, INSR, INTS1, INTS11, INTS4, IP6K2, IPO5, IPO7, IQGAP1, IQGAP3, IRF2BP2, IRF3, IRS1, ISYNA1, ITCH, ITGA3, ITGB4, ITPR3, ITPRID2, JAG2, JAM2, JARID2, JHY, JPH3, JPT1, JUNB, JUND, KANSL2, KCNH3, KCNK1, KCTD12, KCTD2, KDELR1, KDM3B, KDM6B, KHDC4, KHSRP, KIAA1217, KIAA2013, KIF16B, KIF18B, KIF1B, KIF24, KIF3B, KIF9, KITLG, KLC1, KLF6, KLHDC4, KLHL17, KMT2A, KMT2D, KMT5A, KNTC1, KPNA1, KPNA2, KPNA4, KPNB1, KRT18, KRT19, KRT8, LAMA5, LAMB2, LAMP1, LAPTM4B, LARGE2, LARP1, LARP4, LARP4B, LBHD1, LCAT, LDB1, LDHA, LDLR, LDOC1, LENG8, LEPROTL1, LGMN, LIF, LIMK2, LLGL1, LLGL2, LMNA, LMNB1, LMNB2, LONP1, LOXHD1, LRP12, LRPPRC, LRRC24, LRRC75A, LRRTM3, LSM4, LSR, LTA4H, LTBP3, LTBP4, MAEL, MAF1, MAGED2, MAGI1, MAGT1, MAN2A1, MAN2A2, MAP1LC3B, MAP1S, MAP2K2, MAPK1, MAPK12, MAPK8IP3, MARCKSL1, MAT2A, MATR3, MAVS, MAZ, MBD2, MBNL1, MCM2, MCM4, MCRIP1, MDH2, MDK, MDM2, MDM4, MED12L, MED13, MED13L, MED24, MEGF6, MELK, MELTF, MEN1, MET, METAP2, METRN, MFSD12, MGAT5, MGRN1, MIB2, MICALL2, MIDN, MINK1, MKNK2, MLEC, MLF2, MLLT1, MLPH, MLXIPL, MORF4L1, MOV10, MPRIP, MRNIP, MROH1, MRPL19, MRPL3, MRPL38, MSI2, MT2A, MTA2, MTAP, MTCH1, MTHFD1L, MTMR12, MUS81, MVD, MYDGF, MYEOV, MYH9, MYL12B, MYL5, MYO1C, MYO9B, MYOF, MYT1L, N4BP2L2, NAA38, NAA50, NAALADL2, NABP1, NACA, NACC1, NADSYN1, NAPRT, NASP, NAXE, NBEAL2, NCAPD2, NCOA2, NDUFAF3, NDUFB9, NDUFC1, NDUFV1, NECTIN3, NEIL1, NEK6, NELL1, NF2, NFAT5, NFE2L1, NFE2L2, NFYB, NHERF1, NIBAN2, NISCH, NKIRAS1, NLGN2, NME1, NME1-NME2, NME3, NMU, NOL11, NOP53, NOP56, NOP58, NOP9, NOTCH1, NPDC1, NPLOC4, NPM1, NQO1, NR2C2, NR2F1, NR5A1, NRBP2, NRDC, NSD2, NSMF, NSRP1, NT5C, NTSR1, NUCKS1, NUCLEOLIN, NUDT13, NUMA1, NUP210, NXF1, NXN, OAZ1, OCIAD1, ODC1, OGA, OGT, ONECUT2, ONECUT3, OPHN1, OR51I2, OR51Q1, ORMDL3, OSBPL1A, OSTC, OTUD5, OXR1, P4HB, PABPC1, PABPC4, PACS2, PAK2, PALD1, PALLD, PAM, PARD3B, PARK7, PARP1, PARP10, PARP16, PATJ, PATZ1, PAXX, PCBP4, PCGF3, PCNA, PCNT, PDE10A, PDE11A, PDIA4, PDP1, PDXK, PELI2, PELP1, PFKP, PFN1, PGAP1, PGGHG, PGP, PHACTR1, PHB2, PHC2, PHLDA3, PHYKPL, PI4KA, PIDD1, PIEZO1, PIGX, PIN4, PIP5K1A, PIP5K1C, PISD, PITPNC1, PKD1, PKM, PKMYT1, PKN1, PKN2, PKP4, PLCD3, PLCE1, PLCH1, PLEC, PLEKHA1, PLEKHA7, PLEKHG5, PLEKHM2, PLIN3, PLK3, PLOD1, PLOD3, PLRG1, PLSCR3, PLXNA1, PLXNA2, PLXNA3, PLXNB1, PLXNB2, PMEL, PNCK, PNKP, POLD1, POLE, POLR2A, POLR2L, POM121L2, POR, PPAN-P2RY11, PPARD, PPEF2, PPIA, PPM1D, PPM1G, PPM1L, PPP1R12C, PPP1R13L, PPP1R14B, PPP1R8, PPP1R9B, PPP6R2, PPRC1, PRIM2, PRKCSH, PRKDC, PRKRIP1, PROM2, PROSER3, PRPF4, PRR5-ARHGAP8, PRRC2A, PRRC2B, PRRC2C, PRUNE2, PSMB4, PSMD2, PSMD3, PSME3IP1, PSMG3, PSPC1, PTBP1, PTCD3, PTCH2, PTGES3, PTK7, PTMA, PTMS, PTP4A2, PTPN23, PTPRE, PTPRF, PTTG1IP, PUM1, PWWP3A, PXN, PYGL, PYGO2, QSOX2, RAB10, RAB11A, RAB1A, RAB1B, RAB3B, RAB3GAP2, RABGGTB, RAC3, RACK1, RAD51C, RAD54B, RAE1, RAI14, RALGAPA1, RANBP1, RANGAP1, RASGEF1C, RBCK1, RBM12B, RBM14, RBM38, RBM4, RBMS1, RBMX, RC3H2, RCC1, RCC2, RCOR1, RECQL4, RELL1, REPS2, RGL3, RGL4, RGPD5, RGS12, RHOBTB3, RHOT1, RHOT2, RNF10, RNF121, RNF149, RNF167, RNF207, RNF213, RPE65, RPL10, RPL12, RPL13, RPL13A, RPL14, RPL15, RPL17-C18orf32, RPL18, RPL18A, RPL21, RPL23, RPL23A, RPL24, RPL27, RPL27A, RPL28, RPL3, RPL30, RPL31, RPL32, RPL35, RPL36, RPL37, RPL37A, RPL39, RPL4, RPL5, RPL6, RPL7, RPL7A, RPL8, RPLP0, RPLP1, RPLP2, RPN2, RPRD2, RPS11, RPS12, RPS13, RPS14, RPS15, RPS16, RPS17, RPS18, RPS19, RPS2, RPS20, RPS21, RPS23, RPS26, RPS27, RPS27A, RPS29, RPS3, RPS3A, RPS4X, RPS5, RPS8, RPS9, RPSA, RPTOR, RRBP1, RRM2, RTEL1, RTN4, RUSC1, RUVBL1, RXRA, S100A10, S100A6, S100PBP, SAT1, SBK1, SCARB2, SCD, SCN1A, SCNN1A, SCRIB, SEC14L1, SEC24A, SEC31A, SEC61A1, SEC61G, SELENON, SEMA3B, SEMA6B, SENP6, SEPTIN2, SEPTIN9, SERF2, SERHL2, SERINC2, SET, SETD6, SF1, SF3A2, SF3B2, SF3B3, SFN, SFPQ, SFT2D2, SGK1, SH2B1, SH2B3, SH3D19, SH3GLB2, SH3TC2, SHCBP1L, SHISA5, SHISA8, SIAE, SIL1, SIPA1L3, SIRT7, SKI, SKP1, SKP2, SLC12A4, SLC16A3, SLC17A9, SLC1A5, SLC20A1, SLC20A2, SLC22A31, SLC25A29, SLC25A3, SLC25A33, SLC25A37, SLC25A39, SLC25A43, SLC26A6, SLC29A1, SLC2A1, SLC2A4RG, SLC37A3, SLC38A10, SLC38A12, SLC38A2, SLC39A11, SLC3A2, SLC4A11, SLC4A2, SLC52A2, SLC6A8, SLC7A5, SLC9A3, SLCO4A1, SLFNL1, SLMAP, SLX1A, SMAD9, SMARCA4, SMARCC1, SMARCC2, SMG1, SMG5, SMG6, SMTN, SMURF1, SMURF2, SMYD4, SND1, SNRNP70, SNRPB, SNTB2, SNX32, SNX4, SNX5, SOD2, SOS1, SOX12, SOX8, SPATA20, SPATS2, SPC24, SPCS2, SPCS3, SPEG, SPG7, SPRED2, SPSB3, SQSTM1, SRA1, SRCAP, SREBF1, SREBF2, SRP14, SRRM1, SRRM2, SRSF11, SRSF2, SRSF3, SRSF5, SRSF6, SS18L1, SSBP4, SSR2, ST8SIA6, STAG2, STARD3, STAT6, STIP1, STK11, STMN1, STN1, STRN3, STRN4, STT3A, STT3B, STUM, STX16, STX1A, SUFU, SUGP2, SUMF2, SUPT16H, SYMPK, SYTL1, TACC1, TAF13, TAF1C, TAF1D, TBC1D10B, TBC1D16, TBC1D9B, TBL3, TBX1, TCF25, TCF7L2, TCIRG1, TCOF1, TCP1, TEKTIP1, TELO2, TENT4A, TERB2, TET2, TGFBR3, TGIF1, THOP1, THSD8, TIAL1, TINAGL1, TIPE3, TIPIN, TK1, TKT, TMA7, TMBIM6, TMC5, TMED2, TMEM107, TMEM123, TMEM165, TMEM167A, TMEM222, TMEM258, TMEM259, TMEM63B, TMOD3, TMPRSS15, TMSB10, TNFRSF10B, TNFRSF12A, TNPO2, TNRC18, TNRC6A, TNS4, TOMM20, TONSL, TOP1, TOR1AIP2, TP53, TPD52L2, TPI1, TPM2, TPP2, TPT1, TRA2B, TRABD, TRABD2A, TRAF4, TRAF7, TRAK1, TRAP1, TRAPPC9, TRIM25, TRIM28, TRIM8, TRIOBP, TRIP10, TRIP6, TRMT112, TRNP1, TRRAP, TSC2, TSC22D1, TSNAXIP1, TSPAN14, TSR1, TTI2, TTYH3, TUBA1B, TUBB4B, TUBGCP6, TUFM, TWF2, TXN, TXNDC5, TXNL4A, TXNRD1, TYK2, TYMS, U2AF2, UBA1, UBA52, UBAC2, UBALD2, UBAP2, UBAP2L, UBB, UBC, UBE2B, UBE2D3, UBE2G1, UBE2H, UBE2K, UBE2S, UBE3C, UBQLN1, UBR4, UBR5, UHRF1, UNC45B, UQCC6, UQCRC1, URB1, USP10, USP13, USP22, USP32, USP36, USP53, USP7, UTP23, UTRN, VAC14, VAPA, VARS1, VASP, VAV2, VAX2, VCL, VCP, VEGFA, VKORC1L1, VMP1, VPS13A, VPS37B, VPS9D1, VTI1A, WASF2, WDPCP, WDR38, WDR4, WDR43, WDR74, WNT9A, WRAP73, WSB1, XAB2, XPO6, XPR1, XRCC3, XXYLT1, YBX1, YBX3, YTHDF1, YWHAG, YWHAZ, YY1AP1, ZACN, ZBTB48, ZBTB7A, ZBTB7B, ZC3H11A, ZC3H14, ZC3H3, ZFAND1, ZFHX3, ZFP36L1, ZFP90, ZFPM1, ZFR, ZFTRAF1, ZMIZ2, ZNF121, ZNF146, ZNF195, ZNF207, ZNF316, ZNF425, ZNF469, ZNF598, ZNF609, ZNF638, ZNF703, ZNF770, ZNF771, ZNF787, ZNF814, ZNF84, ZSWIM6
